Paper: PMC6377720
Source: Rummagene, which extracts columns of genes from supplementary tables. Genes are given as human symbols even where the study used another organism, and not in the table's order.

Column: 11658_2019_Article_140.nxml--Proliferation; 11658_2019_Article_140.nxml--Adipogenesis; 11658_2019_Article_140.nxml--Unnamed_4; 11658_2019_Article_140.nxml--Unnamed_5; 11658_2019_140_MOESM1_ESM.docx-1-Gene_symbol
Caption: EF**1**  Ranking of reference genesBestKeeperPSMD5EF1ATFRCTBPGAPDHRPS18LMNAMRPL19GUSB
Genes (9): CCNA2, GAPDH, GUSB, LMNA, MRPL19, PSMD5, RPS18, TBP, TFRC

Column: 11658_2019_Article_140.nxml--Unnamed_3
Caption: EF**1**  Ranking of reference genesBestKeeperPSMD5EF1ATFRCTBPGAPDHRPS18LMNAMRPL19GUSB
Genes (7): GAPDH, GUSB, LMNA, MRPL19, PSMD5, RPS18, TBP

Column: 11658_2019_Article_140.nxml--Unnamed_6
Caption: EF**1**  Ranking of reference genesBestKeeperPSMD5EF1ATFRCTBPGAPDHRPS18LMNAMRPL19GUSB
Genes (8): GAPDH, GUSB, LMNA, MRPL19, PSMD5, RPS18, TBP, TFRC
